Source: Rummagene, which extracts columns of genes from supplementary tables. Genes are given as human symbols even where the study used another organism, and not in the table's order.

Genes (27): PCNA CENPE STK17B CENPF ARHGAP11A MELK MYBL1 HMGB2 KIF15 CCNA2 CENPU POLQ TIMM17A PLK4 TYMS BLM SPC25 PBK NDC80 ECT2 TTK ESCO2 CDC7 DBF4 CEP55 EXO1 BUB1
Column: 41389_2020_194_MOESM2_ESM.xlsx-Blad1-Supplementary_Table_2_TaqMan_gene_expression_assays_included_in_the_custom-made_panel
Caption: was reverse transcribed with the iScript cDNA Synthesis Kit (Bio-Rad). Expression of MYB and **2**  Supplementary Table 2

Genes (1413): AFDN HAS2 KLHL2 APAF1 SRSF3 TOP2B SKIC3 KIF2A TBC1D15 FRYL ITPR2 ZNF451 ZNF701 MTBP BRWD1 CLSPN MTREX TAF4B NEIL3 ORC5 TMEM126A DTWD1 RAD21 MAD2L1 USP28 MED23 DBF4 FCHO2 SKAP2 MLF1 MYO9A PPWD1 MFSD1 ALG11 CCP110 NEDD1 CEP162 METTL4 PSMA4 SLC30A9 ZFP62 ABRAXAS1 PXK PNISR ZFP37 FASTKD1 XRN1 PSG11 SLC44A1 KIF4A NAPEPLD MIX23 SSX2IP USPL1 BIRC3 POLK BATF2 MAP4K5 DDX21 SMARCA1 SUZ12 ANKRD36 MFN1 MSH2 PDK4 VBP1 KIF27 PLSCR1 CEP295 PTER NFE2L2 PBX3 MIS18BP1 FBXO45 LAMP2 RBL1 POLR2K SFR1 ZNF761 ANKRD36B RPS6KA5 OMA1 CBR4 TMEM267 ZFAND4 SLTM OGFRL1 MRPL42 DOCK11 SPCS3 HIVEP1 CYP2R1 ROCK2 SGO2 ZNF615 PKN2 TAOK3 MTF2 CLK1 LIAS TAPT1 THOC1 NAE1 TBC1D8B USP1 AP3B1 PNPLA8 UFSP1 OSBPL3 CDC5L TMPO HSP90AA1 PCNP SREK1IP1 GREB1 PCF11 DPY19L4 RCN1 PLEKHA5 CSDE1 ZNF326 EHBP1 ST6GAL1 VPS13A RAD17 CPAP USP12 SCML1 TTC3 GOLT1B EEA1 KLK15 IFI44 CEP152 LRRC37A PEX1 IER3IP1 BICC1 FIRRM TRIM71 LIN9 PARPBP RIMKLB CALML4 BCAP29 SOX17 QSER1 FBXO22 BCAS2 HTATSF1 IFT88 STXBP5 MAP9 ATM HELLS ZSCAN23 WASHC4 LRRC52 RBM34 HYLS1 TPP2 ETS1 RAD50 CFHR4 MUC12 KRCC1 CFAP300 ZNF484 FBXO48 RAB4A TAF5 LTN1 CWC27 VAMP4 SNAPC1 SERBP1 LIFR FPGT PPIG ATXN3 DMTF1 PDCD10 MAGEA4 HSPH1 MTERF3 MYCBP2 ALPP TLCD4 SPOPL TMA16 ANXA1 ZC3H6 GPBP1 FNIP1 ITGB3BP BAZ2B EPC2 MYEF2 PTBP2 RIGI EXOSC8 TRMT10C MNAT1 DZIP3 ZNF83 ZNF611 COPS4 FASTKD3 LMNB1 KRR1 PCMTD1 ALCAM STK17B NUFIP2 SPDL1 TAF1A PARP9 PIK3R3 CENPC ERMARD IQCB1 CARF SP100 ANGPT1 PRPF39 G2E3 HLTF ATPSCKMT KIF11 TRIM22 MSH6 SLC27A2 CEP70 ELAVL2 ZNF658 TPR RANBP2 DYNC1LI1 MASTL TEX9 C2CD5 KNL1 SLU7 RBM25 KATNBL1 RFC3 STXBP3 CEP78 MBD4 GNPDA2 ZBTB41 CHN1 STK38L ZNF273 CENPN SLFN12 NKTR SPC25 RBM18 GPN3 POC5 WEE1 NUDT12 FZD3 SNRPE MYSM1 ZNF277 RB1CC1 RLIG1 RBMS1 POT1 ERCC6L SUCLG2 GIN1 TMBIM4 LYRM7 GTF2H1 CGNL1 ANKS1B ARL6 IPO11 EXO1 CCNA2 GUF1 OSGEPL1 ZNF175 VRK2 GEN1 MRPL47 CENPF PSG1 SAMD9 TRMT13 RCBTB2 SAMD9L SIPA1L2 IMPA1 ASF1A SETDB2 TMEM38B ARL6IP1 ABCC4 NOP58 TASOR2 KIF3B DCK CUL5 PXDN MTERF1 TIMM21 BUB1B ZC3H8 ABCC2 MELK HSPA14 MBIP TERF1 LEPR ZNF638 CASD1 GTF2F2 C1D SAMD7 AICDA FAM216A RMND1 PDSS2 CENPH TTK IFRD1 GLMN TIMM17A ZNF431 MGAT2 SUCO APPL1 METTL15 NUDCD1 NUCLEOLIN GPX8 MGA LHX8 NOL8 GNPAT BTG3 C17orf75 CEP63 CCDC14 OARD1 ZNF28 BLOC1S6 CDC37L1 SNX7 IKBIP MAP2 STAG2 NPAT ZNF493 UGGT2 TMX1 TRMT11 TBC1D31 DDX60 IVNS1ABP C10orf88 TEX30 DDX10 LAMP5 LRRC37A3 SHCBP1 FBXL13 CSNK1A1 B3GLCT ABHD13 MSANTD1 IL1R1 NPAS4 CCDC82 GNL2 HPD HMMR HMX3 BET1 HBS1L CD164 ZNF605 EIF2A IFNAR1 MANEA ING2 CXCR4 ZFYVE16 ZNF226 GALNT7 KIF20B KIF19 BRIP1 SLK TAF1B PBK PIK3C3 OTUD4 ZNF165 UBA6 CDC7 NME7 F2R KIF5B TOPBP1 THOC2 NADK2 CRBN APC CEP170 PGGT1B BRWD3 CNOT10 PIH1D2 EIF4B PGM2 PCNA PLGRKT NUP50 GOLIM4 TFB1M DNAJA1 XG WDR89 ZNF823 AKR1C2 SKIL ARMC10 COPS2 SRGN SRSF10 MCM8 IFIH1 BMAL2 CCNE2 CLIC2 LSM5 CASP8AP2 GALNT1 BRCA2 MPHOSPH8 STT3B SLC25A24 GCNT2 ARHGAP18 HSD17B11 PIGX MRPL50 BRCA1 ARGLU1 SMCHD1 COMMD2 OPA1 SREK1 LDHB MAP3K1 PPID SMC6 CCDC90B JRKL ANAPC4 NDUFAF5 PIGK FOXL2 ECHDC1 DNAJB4 UBXN8 RPF2 UTP15 HAT1 SLC35B3 LNPK HSD17B2 RIOK2 SUPT16H MYBPC1 ESCO2 CHAC2 TOP2A USP47 VPS36 SKA3 ZC2HC1A GOLGA4 NBN BORA AGGF1 NT5DC1 RFC4 EPB41L4B NSRP1 FAM76B SLC39A6 TOPORS ZNF148 OCLN IGF1R PSG4 METTL5 ZNF138 TMEM39A LRRC58 USP8 TMEM123 CLOCK AMBP ZBTB1 CDKN1B KIF15 MCUB ACBD5 MRPL32 PHF3 TRMT1L NIFK MED4 ZRANB2 BBS7 HOOK1 TMEM50B ERCC6L2 U2SURP TEFM INTS2 ZNF568 VSIR PTPN12 PREPL MKI67 MOB1A CENPL ZWILCH TOGARAM1 TCERG1 TBL1XR1 ATG4C PLA2G4A PPIP5K2 ARHGAP5 RASA1 GTPBP10 ZCCHC4 AP5M1 TAB2 KIF18A PAPOLA ATP2B1 ZNF354B FAR2 FASTKD2 KIAA0586 PYY USP15 DNTTIP2 BZW1 ATP6V1C1 SUGT1 ZNF480 RSRC1 TMEM156 AP1AR ARHGDIB REV3L GTF2H3 PRPF40A USP16 FBXO33 HMGN5 RSRC2 NECAB1 POLQ SF3B6 WDR12 SLC35A1 XRCC2 CEP112 HAUS3 ACADM CEP120 MMP7 AZGP1 CSE1L ZNHIT6 RNF6 KRIT1 ABCA12 DR1 PSG7 CKAP2L MCM9 RAD18 IFT81 NFXL1 DEK CHURC1 RO60 VCPKMT PIK3R1 TPRKB KIAA0825 ZNF558 ZZZ3 ATP8B1 TAF9B MMS22L SUV39H2 MISO1 DENND4A ZDHHC21 MCM10 ZNRF4 XRCC4 SLC39A10 ERI2 AMY2B CAPN7 ZNF443 REEP3 EFCAB7 SCAMP1 ZBTB42 EEIG2 AADAT PI3 CGAS POGLUT2 ANKRD18A SCOC TYMS POLA1 GABBR2 DCUN1D1 RGPD1 RPF1 ARID4B CDC27 EOGT CDK6 THRB USP53 AHCTF1 ZNF260 HPF1 FCF1 FAM111B MACIR PUM3 PRP4K OR2T6 CCDC186 ALPG CCNT2 ARL15 RAB31 DNA2 HOOK3 TIPIN KIFAP3 CD14 PHF14 DDIAS FANCI LPAR1 SNRPA1 STRA6 HSD17B14 ZUP1 VTI1B CDKN3 KGD4 CCDC18 WDR19 PBRM1 ITSN2 MIS12 RSL1D1 NCOA7 SMC5 MRPL39 ZHX1 OBI1 FAM3C PTGR2 SMARCA5 ZNF320 PLEKHA3 RAD51C POLR3G C1R VTA1 WBP4 CD180 DCLRE1A TRIM23 KBTBD2 ZNF639 CFAP44 FYTTD1 AMIGO3 PRPF38B CTNNAL1 TMEM68 ASTE1 SMC3 FAM204A AIDA ETNK1 CETN3 ZC3H13 CEP350 DDX18 BTBD8 SLC46A3 VPS50 CEP135 RAD54B HSPA4L LYAR PAX1 ESCO1 TDP2 ZNF292 ATL2 RFC1 EMC2 LZTFL1 EPC1 ARMC1 YME1L1 THAP12 PGAP1 EGR4 SLC35A3 KTN1 NEK7 CENPE CENPU GULP1 ZNF808 DOCK10 IFTAP DPM1 KAT6B EIF1AX CCDC144A BRIX1 CRYBG3 RHO ICE1 CDADC1 GABPA RIPPLY3 XPO1 KIF21A PARP14 RAB18 EPS8 LSM6 ZNF845 ZBTB33 CADPS2 ECT2 AMY2A MAPK8 ERI1 FANCB ANKRD28 OR52B4 ZBTB35 POLI KIF16B ACYP1 SLC12A2 TGM2 POLR3GL ESF1 SHOC2 STRBP MOSPD1 RPGRIP1L EXOSC9 FAR1 LIPK GALNT3 PUS7L CCDC47 RXYLT1 NDRG4 TMTC3 ADGRG6 RAD51AP1 KIF23 ANTXR2 DNAJC2 INTS8 CCDC91 ITPRID2 RPL5 JMJD1C SENP7 RASD1 NUP37 RNF20 RBM27 CUL3 SEC62 GCC2 PDCD4 UCHL5 NUF2 TMEM237 TPTE2 LILRB3 VN1R4 TIPRL C21orf91 PPP1R12A NKX1-2 RAB7A FAM131A CCDC88A TMF1 MTRES1 NUP35 TTC14 PRIMPOL CHL1 ANKRD18B PFDN4 CCDC34 ALG6 SERPINE2 CCT6A IFI16 SSTR4 CCAR1 ZNF518A NAIP FUBP1 TAF1D CCDC66 RESF1 CD302 TRAPPC11 CDKN2AIP SKOR2 PSG3 WDR43 PRMT3 BAZ1A TYW3 NUP42 OXR1 SPAG9 TAS2R31 RBBP8 ZMPSTE24 ZCCHC7 RCN2 C5orf34 ABHD10 GORAB GNL3 RNGTT ODF2L NT5E DHX15 NIPBL COMMD10 CA8 GTF2A1 TTC21B PHIP LRRFIP1 PUM2 RALGPS2 AKAP11 DISP2 EIF2AK2 ZNF700 NUP107 CUL2 N4BP2 ISOC1 WAPL LRRC40 EVI2B ZNF300 ASCC3 MAGOHB UACA IPO8 RGPD6 ICAM4 CEP95 OTUD6B IFT38 C5 MALT1 LACC1 PAIP1 HIF1A SETX LRRK2 GKAP1 RRM2B RAB3GAP2 PIK3CA SLC27A6 ANKRD26 RSBN1L TIGD2 PCDHB13 AURKA TASOR LRRCC1 FAS RARS1 HIBCH PPP4R2 UPF3B RIDA MAGT1 IBTK LXN ZFP1 ZNF354A RASA2 DENND1B CENPI DMXL2 NMI MIPOL1 TNIP3 IFT74 POLD3 PUS7 ZNF644 OSBPL8 TAX1BP1 SELENOP LRRC49 CCN5 ZNF468 EZH2 EIF2S2 NT5C1A SNRPB2 DNAAF2 MRPS18C RMI1 CASK NOL11 LUC7L3 CFDP1 CDCA2 UBXN10 AGPAT5 ARHGAP42 BRD7 TTF2 GNAI3 ANKRD12 GLS MYBL1 RBM41 HNRNPA3 ZNF92 TUT4 EPRS1 NT5DC3 SNX2 MSH3 ALMS1 SGCE RPAP3 ZNF680 CENPK CLDND1 BIRC2 COMMD8 TM9SF3 CFHR1 SMARCAD1 MRE11 ASH1L KLHL23 USP24 CIP2A TANK HMGB2 VPS54 ZNF195 MIER3 ARB2A YTHDC1 TMEM106B ZGRF1 SRFBP1 USP17L2 USP34 PAK1IP1 PHF20L1 IL19 DLGAP5 MTIF3 EIF5B PTGFR PRKCA BMI1 KMT5B MOB4 BRD10 ORC3 GSAP ERCC4 PPP4R3B AKAP9 OFD1 SMG1 NAMPT SEPSECS FAM13A SHLD2 RSF1 CEP44 RECQL SMC4 CD2AP PPP4R3A RMDN2 NUSAP1 KLF12 ZRANB3 TMEM168 SGO1 HAUS6 KCNK15 SWT1 RNMT SLC35A5 LCA5 PDS5B LDLRAD2 HAUS1 RRM1 PCM1 ENKUR SERPINE1 CEP83 TBK1 CHD7 TCAF1 THUMPD1 ATAD2 GPD2 CARNMT1 INTS13 SSB PTPN13 UFL1 DDX46 BCLAF1 BRCC3 MDH1 TRNT1 ZNF184 KIAA1586 ATR ICE2 CPSF2 EXOC1 PLK4 RIF1 SLC38A9 MGME1 ZNF91 WDR75 LMBRD2 CEBPZ RBAK HELQ PNPT1 RBIS EIF3A GPR180 FKBP7 TRPM7 TXNDC9 RBM39 CCDC171 DUSP10 RPL6 GNG11 CEP76 DYNC2H1 GLT1D1 FAM133B PPIL3 ANLN KRTAP10-3 GOLGB1 ZNF93 JAK2 TRERF1 TRIM59 RPS6KA3 MND1 MPHOSPH9 CDC42EP2 NOC3L UHRF2 FANCL GCFC2 PYROXD1 EIF3E ADSS2 MYB ZNF420 MTRF1 GBX2 STAG1 BLZF1 NPB STIL MPHOSPH10 GPAM DHX36 THAP2 PSMD12 UFM1 RABGGTB PACRGL MYO5C ACBD7 DCLRE1C MRPL1 ASPM DICER1 NHLRC2 CHD1 ROCK1 VRK1 MTHFD2 LPAR6 PRIM1 PSIP1 CACYBP HDAC2 LARP7 ZNF675 CAPZA2 KNTC1 BDP1 MORC3 SMC2 PLXDC2 CEP57 NCAPG TOMM70 ZC3H11A MTIF2 CEP57L1 CLGN MYO5A FIGNL1 CWF19L2 CNTLN ATAD5 SLF1 ARSK CHD9 SACM1L NEK1 RAP2A HNRNPDL POLR1F NEMF CAV2 NSUN6 RPL22 ZFP90 CRYZ SASS6 NMRK1 PPP2R3C CHML GPSM2 DNAJC21 WRN SEC63 UPF2 BLM TTC33 DEPDC1B SENP6 HSDL2 RHOBTB3 HINT3 GAS2L3 CHORDC1 MYNN ZNF283 TWF1 KIF14 RAB23 ZNF33A UGP2 RLIM SUCLA2 BBX RBBP6 ARHGEF6 MCM4 WFDC5 SACS DSCC1 CAB39 ORC6 HDGFL3 PSMD14 DIAPH3 PIBF1 DNAJC13 CNTN3 ATP11C PRPF18 PNN NIN ZMYM1 AGPS HOXD12 FANCM EDEM3 STYX ABCE1 NRP1 MORC4 NAA15 PTCD2 POLR2B ANP32E HNRNPH2 FERRY3 KANSL1L TBC1D23 PAXBP1 LEO1 ATP6V1D ARID4A CCDC77 ZNF721 CSPP1 CTR9 HNRNPH3 CYB5R4 EXOC5 NMD3 PDS5A PAPSS2 MET MOSPD2 KRT13 RUMY1 DCPH1 AP1S2 IFT80 TMEM67 SYNGR4 SYNE2 SNX16 CEP290 LTV1 CCDC112 SCAF11 BOD1L1 DIS3 ELOVL6 ASB18 GPR139 SRSF5 ATRX NREP LRRC37A2 URI1 MTFR2 RSL24D1 DSG2 SHPRH WDHD1 TIA1 ME2 PSMC6 YEATS4 CWC15 BORCS7 MRPS31 TRIP11 POLE2 MAPDA DST DSN1 C1GALT1 ARHGAP11A NAA25 ELMOD2 TRAPPC13 DNAJC24 TSLIG3B PRLR LARP4 FAM13B ST3GAL6 NCAPG2 ZEB1 ARHGAP11B ZNF267 POGLUT3 ZNF678 AASDH PRTG CCDC138 SLC9A4 ACTR6 REP15 CKAP2 LIN54 MTR FBXO5 SCLT1 ZNF790 THUMPD2 PI4K2B ETAA1 TMEM126B ODR4 DIXDC1 PLA1A DKC1 INSIG2 TFAM PUS10 GRAP ERGIC2 WDR47 RGPD5 MICU2 DNAJC10 DDX1 RPGR ZNF25 AHI1 ZNF525 C18orf54 RICTOR CENPQ CCDC59 ZNF280D RMDN1 TGS1 DHX29 ZC3H15 BUB1 TRMT10A THNSL1 GNPTAB CD109 RTKN2 SBNO1 CEP128 BMPR1A BCCIP ZNF799 OR51B5 RADX HECTD2 NSA2 CFHR5 FOXS1 RAB11FIP2 EIF4A2 CYP39A1 RPE GK VPS41 CNTRL KLHL8 KRABD4 SKA2 MNS1 NEMP1 CEP97 NEK2 CLHC1 ZNF146 DNAH14 TLR3 CCDC15 DEPDC1 MKKS CEP55 DIAPH2 TM4SF1 BRK1 SACK1B HSP90B1 NDC80 APOBEC3B PTP4A1
Column: 41389_2020_194_MOESM1_ESM.xlsx-Supplementary_table_1_txt-Unnamed_1
Caption: ontology analysis showed that the main biological processes regulated by MYB and MYB-NFIB in MCF**1**  Supplementary Table 1

Paper: PMC6992744
